Source: Rummagene, which extracts columns of genes from supplementary tables. Genes are given as human symbols even where the study used another organism, and not in the table's order.

Genes (40): HLA-DPA1, KIR3DL2, ITGAM, CD68, IRF5, CD2, STAT5B, CD86, CD3E, CD1C, NOS2, STAT6, STAT5A, STIM1, IL10, LAG3, HLA-DPB1, KIR3DL3, HLA-DRA, VSIG4, IL13, KIR3DL1, KIR2DL4, IL17A, IL21, HAVCR2, TGFB1, CEACAM8, CD79A, CD163, GZMB, KIR2DL3, PDCD1, STAT4, HLA-DQB1, CD8B, KIR2DL1, IFNG, NRP1, CCR8
Column: main.nxml-Table_2-Description

Paper: PMC12145840
